Paper: PMC11654436
Gene lists read by software from the paper's tables and supplementary files (Rummagene). Names were converted to human gene symbols, whatever the organism studied; row order is not kept.

Column: 12864_2024_11113_MOESM5_ESM.docx-0-Gene_ID
Genes (68): ABAT ABCC3 ACSF2 ALG11 ANKRD40 ATP7B CACNA1G CARHSP1 CCDC70 CDC42EP4 CHAD CKAP2 COG1 CSF2RA DHRS12 EPN3 ERG ETS2 FAM124A FOXO1 HAPSTR1 IDO2 IL3RA INTS6 KCNJ15 LITAFD LUC7L3 MBTD1 METTL22 MRPS31 MTNAP1 MYCBPAP MYT1L NDUFA10 NEK3 NEK5 NME1 NME2 OR6B2 OR6B3 P2RY8 PACRG PIK3R4 PMM2 PRKN PXDN RSAD1 SDK2 SERPINE3 SLC25A15 SLC39A11 SNTG2 SPAG9 SPATA20 SSTR2 TCIM THSD1 TMEM114 TMEM186 TOB1 TPO USP7 UTP18 VCF1 VPS36 WDFY2 WFIKKN2 ZMAT4
